Paper: PMC1522021
Source: Rummagene, which extracts columns of genes from supplementary tables. Genes are given as human symbols even where the study used another organism, and not in the table's order.

Column: 1471-2407-6-114.nxml--SNP_Genotypes
Caption: After correction for multiple testing using FDR principle, four interactions remained significant at the **5**  Estimated odds-ratios (ORs) and 95% confidence intervals (CIs) associated with the genotype combinations of the four significant two-way SNP-SNP interactionsIL10AAAGGGXPDACCCCCND1COMT
Genes (6): ASAH1 BARD1 COMT ERCC2 GSTP1 TEAD1

Column: 1471-2407-6-114.nxml--Cases_n
Genes (6): ASAH1 CCND1 COMT ERCC2 IL10 TEAD1
